Paper: PMC7642687
Source: Rummagene, which extracts columns of genes from supplementary tables. Genes are given as human symbols even where the study used another organism, and not in the table's order.

Column: fneur-11-584695.nxml--Gene_symbol
Caption: M, male; F, female. Exact fold change and p-values are presented in Tables 4, 6–**8**  Significant differentially expressed genes, probesets and junctions of recently identified putative risk genes in male (M) and female (F) ischemic stroke (IS) patients compared to vascular risk factor control (VRFC) subjectsSEMA4APRPF8ANK2CASZ1FESGUCY1A3ILF3LINC01492LRCH1PMF1SH3PXD2ASLC25A44SLC44A2ZCCHC14ZNF318
Genes (14): ANK2 CASZ1 FES GUCY1A1 ILF3 LRCH1 PMF1 PRPF8 SEMA4A SH3PXD2A SLC25A44 SLC44A2 ZCCHC14 ZNF318

Column: fneur-11-584695.nxml--Genesymbol
Genes (45): ADD1 ALDH2 ALOX5AP APOL2 CDKN2A CYP4A11 CYP4F2 DDAH1 EPHX2 F13A1 F13B F2 F5 FGB GP1BA HDAC9 IL1A IMPA2 ITGA2B ITGB3 LDLR LPA MTHFR NAA25 NINJ2 NOS1 NPY PCSK9 PDE4D PDGFC PEMT PLPP3 PON1 PON3 PRKCH PTGIS SGK1 SH2B3 SMARCA4 SORT1 SUPT3H WNK1 ZC3HC1 ZFHX3 ZPR1

Column: fneur-11-584695.nxml--Unnamed_1
Genes (8): CDKN2B F2 NOS1 PITX2 PLPP3 RAI1 SLC4A1 ZC3HC1
